Paper: PMC9868882
Source: Rummagene, which extracts columns of genes from supplementary tables. Genes are given as human symbols even where the study used another organism, and not in the table's order.

Column: main.nxml--DEG
Caption: 7900HT Fast Real-Time PCR System with gene-specific intron-crossing oligonucleotide pairs. Primers are available in **Table 9**  Primers Sequences for RT-qPCRIL18RAPIL1BTNFTREM1EGR3GAPDH
Genes (5): IL18RAP, TREM1, EGR3, TNF, IL1B

Column: main.nxml--Gene
Caption: 7900HT Fast Real-Time PCR System with gene-specific intron-crossing oligonucleotide pairs. Primers are available in **Table 9**  Primers Sequences for RT-qPCRIL18RAPIL1BTNFTREM1EGR3GAPDH
Genes (6): GAPDH, IL1B, TNF, IL18RAP, EGR3, TREM1
